Source: Rummagene, which extracts columns of genes from supplementary tables. Genes are given as human symbols even where the study used another organism, and not in the table's order.

Genes (30): HSP90AA1, RB1, ESR1, CDKN1A, EGFR, EP300, TP53, JAK2, CASP8, MAPK1, RELA, CDK2, SRC, MAPK14, CXCL8, CASP3, VEGFA, JUN, MMP9, IL6, FOS, CDK1, PTK2, CCND1, TNF, CCNA2, MYC, AKT1, MAPK3, STAT3
Column: BMRI2021-5538643.nxml--Name
Caption: method, 36 overlapping genes for curcumin, SLE, and ONFH were defined as potential genes (**Table 2**)  The potential targets of curcumin-SLE-ONFH (36 intersection genes)TP53VEGFAIL6TNFEGFRCASP3ESR1MMP9CCND1TGFB1IL1BCXCL8FGF2SRCMMP2SERPINE1KDRTLR4PPARGPECAM1TIMP1MMP3HIF1ANGFEP300COL1A1MPOSOD1NOS2TGFBR1ABCB1CYP19A1CYP3A4TNFRSF10ABAXPCNA

Genes (36): CCND1, PPARG, CXCL8, CYP19A1, IL1B, NGF, KDR, NOS2, FGF2, MMP9, TGFBR1, TP53, IL6, MMP2, MMP3, VEGFA, TGFB1, SRC, SOD1, EGFR, TIMP1, TLR4, MPO, ABCB1, PECAM1, TNFRSF10A, CYP3A4, BAX, COL1A1, TNF, PCNA, CASP3, ESR1, HIF1A, EP300, SERPINE1
Column: BMRI2021-5538643.nxml--Gene_names

Paper: PMC8455200
